Gene lists read by software from the paper's tables and supplementary files (Rummagene). Names were converted to human gene symbols, whatever the organism studied; row order is not kept.

Genes (9): OGG1 LMNB1 PCNA PPARA CDKN2A APEX1 MMP9 IL6 PPARG
Column: 12672_2025_Article_2709.nxml-Table_1-Gene_name

Paper: PMC12167410
